Paper: PMC7722263
Source: Rummagene, which extracts columns of genes from supplementary tables. Genes are given as human symbols even where the study used another organism, and not in the table's order.

Column: v1.xml-Table_1-Gene_name
Genes (6): SMAD9 EIF2AK4 KCNK3 CAV1 BMPR2 TBX4
